Gene lists read by software from the paper's tables and supplementary files (Rummagene). Names were converted to human gene symbols, whatever the organism studied; row order is not kept.

Genes (78): CDKN1B HNF1A CAMTA1 IL6ST CDKN2A NBEA HNRNPA2B1 NRAS CTNNB1 NF2 TFG KRAS APC EP300 BIRC6 DHX9 LRP1B AXIN1 DNMT3A CACNA1D PTEN PRDM2 GNAS ARID1B TSC2 BRD7 GMPS ABL1 FAT1 ARID1A TP53 CLTCL1 KMT2A KMT2D KMT2C WNK2 FAT4 RPS6KA3 PIK3CA MEN1 SMARCA4 AXIN2 RPL22 CLTC MAPK1 KEAP1 ALK ACVR2A FLT4 CDKN1A CDH11 XPC LZTR1 MAP3K1 NFE2L2 POT1 ALB CARD11 ZNF521 IL7R NF1 ARID2 MTOR SETDB1 RANBP2 TET1 H1-4 USP8 NCOR2 IDH1 SETD2 RUNX1T1 BAP1 ATM PIK3C2A CREBBP TSC1 RB1
Column: mmc1.docx-0-P_0_001_Driver_Gene_set
Caption: Multimedia component 1

Paper: PMC10361245
